Paper: PMC6893039
Gene lists read by software from the paper's tables and supplementary files (Rummagene). Names were converted to human gene symbols, whatever the organism studied; row order is not kept.

Column: 41598_2019_54780_MOESM2_ESM.xlsx-Figure_3_annotation-Figure_3_Upstream_regulators_predicted_in_Ingenuity_Pathway_Analysis_IPA_with_z-scores_of_prediction
Caption: background. The annotated list of genes in clustered order is available in Supplementary File **2**  Supplementary File 2
Genes (252): TCF7L2 THBS4 VCAN MAF RXRG ALKBH1 EP400 VEGFB HNF4A TFAM CD44 MAP2K1 CLOCK PTPRJ AJUBA FLNA LONP1 SIRT3 CDKN1A MYCN NFE2L1 C3 IRF7 SOX7 TBX2 FST E2F3 ZEB2 IL7R IL1A PRKAA1 NEUROG1 LAT SCARB1 KLF1 PLAU TGFBR2 BTK TAF7L NFE2 MAVS HDAC3 ARNT IFNG PGR HDAC2 UGCG NR1D1 STAT5A INSIG1 MAFG HNF1A FGF2 DGAT2 HIF1A SST ITGB3 SP1 PDX1 CFTR KLF4 IL2 TRH PAF1 MBTPS1 ALDH3A2 DRD2 EDN1 NFE2L2 MRTFA INSR FDFT1 ATP7B TNF PRL PPARD SMARCB1 RICTOR CUL4B TLR9 ABCB6 IL5 NOS2 PPP2R5C SREBF2 ATG7 FLT3LG PLIN5 TRAP1 PAX5 PTK2 RUNX1 PPARGC1B STUB1 MYC FGF21 DCAF1 NR0B2 XBP1 ATF4 TLR7 KLF15 ERG EIF4G2 INSIG2 CEBPB IL3 CD53 CEBPA CDKN2A NSUN3 BNIP3L NRIP1 TGFB1 IL10RA SREBF1 LIMS1 HTT IL18 SEL1L RIPK2 TNFSF13B DDX25 GAST RB1 IFNA2 IGF2 THPO MLXIPL YY1 RAF1 NR1I3 SP3 RNF2 TGFB2 SPIB RGS2 JUNB SAT1 PEA15 CD40LG IGF1 SERPINF1 IKBKB CYP7A1 TGM2 FGF10 IGF1R PRDM1 SRF KCNK9 CREB1 CD2 IRF3 FOXA2 PARP9 IPMK ATF6 PBX3 MIF FASN GATA1 FGF19 ELOVL5 UCP1 PML ECSIT DUSP1 PEBP1 HOXA3 BMI1 SNCA PRNP B2M NOD2 SIRT2 IL10 FOXO1 SCAP RXRA IKBKG IL13 NPPB HIPK2 HOXA9 CA4 STAT4 RHOB GLI1 ZBTB33 IL4 COL18A1 TICAM1 MAP3K8 MUC1 CCND1 GLIS2 IRAK4 ITK HBEGF MAPK8IP1 EIF4E TRIM28 BSG PKD1 IL6 NR3C2 GRB2 PPARGC1A ESRRA PIAS2 TYR SLC13A1 CD38 AGT TFRC IL1B TET2 TP63 CHUK PTGER2 CST5 YWHAZ KDM5A SMTNL1 MAP4K4 DAP3 PPARG NR1H3 KDM6B CREB3 MEIS1 MAP3K14 HAND1 NCKAP1L SYK TP53 ANGPT2 NEUROD1 F2 YBX2 SYVN1 MTPN EPAS1 HSF2 BMAL1 MSTN FMO3 MTA3 PNPLA2 SOX2 KMT2D
